Paper: PMC6359813
Gene lists read by software from the paper's tables and supplementary files (Rummagene). Names were converted to human gene symbols, whatever the organism studied; row order is not kept.

Column: 13046_2019_1050_MOESM2_ESM.xlsx-1_5folds-Gene_Symbol_representative
Caption: To validate the change of gene expression profiling on **2**  The raw data from microarray. (XLSX 389 kb)
Genes (1297): AADACL2, AADACL3, AADACL4, AAR2, ABCA7, ABCA8, ABCB4, ABCC12, ABCC9, ABCF2, ABCG1, ABI3BP, ACOT4, ACOX3, ACP3, ACSM3, ACSS2, ACSS3, ACTB, ACTG1, ACTN4, ACVRL1, ADAM19, ADAM2, ADAM23, ADAM30, ADAMTS18, ADAMTS6, ADAMTS7, ADAMTSL1, ADAMTSL3, ADAMTSL4, ADD3, ADGRF1, ADGRG1, ADGRG2, ADGRL4, ADIRF, ADRB1, AFAP1L2, AGTPBP1, AHCYL2, AJUBA, AK4, AKAP12, AKR1C2, AKR1C8, ALDH1L2, ALDH2, ALDH3B2, ALDOC, ALG1, ALG5, ALPP, ALS2CL, ALX1, ALYREF, AMDHD1, AMELX, AMPH, AMY2A, ANG, ANGPTL4, ANKH, ANKRA2, ANKRD1, ANKRD2, ANKRD24, ANKRD30B, ANKRD36, ANKRD36B, ANKRD37, ANKRD50, ANKUB1, ANKZF1, ANPEP, ANTXRL, ANXA3, ANXA8L1, AOPEP, AP1M1, APOL5, AQP1, AQP12A, AQP3, ARHGAP12, ARHGAP24, ARHGAP31, ARHGAP44, ARHGDIG, ARHGEF26, ARHGEF6, ARID4A, ARL4D, ARMCX2, ARRDC3, ARSJ, ART4, ASAH2, ASB5, ASIC2, ASPH, ASXL3, ATAD3C, ATF3, ATG9A, ATP13A4, ATP1A2, ATP2B1, ATP6V1B1, AUP1, AXL, B3GALT1, B3GLCT, BAK1, BCHE, BCKDHB, BCL6, BCO1, BET1, BEX4, BGN, BHLHE41, BIRC5, BMP4, BMP6, BMPR2, BMX, BNIP3, BNIP3L, BPGM, BRK1, BST2, BTBD16, BTBD17, BTN1A1, BTN3A2, C11orf42, C11orf91, C12orf71, C14orf119, C1QTNF9B, C1orf210, C20orf173, C5orf46, C6orf52, C9orf72, CACNA2D3, CACNB2, CACNG4, CADM2, CALHM6, CAMKV, CAP2, CARD11, CARD6, CAST, CAT, CAV1, CAVIN1, CCDC102B, CCDC17, CCDC171, CCDC177, CCDC190, CCDC24, CCDC30, CCDC34, CCDC68, CCDC73, CCDC85B, CCDC86, CCDC87, CCDC97, CCKAR, CCL14, CCL2, CCN1, CCN2, CCNA1, CCNG2, CCR4, CCSAP, CCSER1, CCZ1B, CD24, CD36, CD55, CD59, CD9, CDC20, CDC42SE1, CDH18, CDH2, CDH5, CDHR4, CDK14, CDK15, CDYL2, CEACAM3, CEACAM8, CELF2, CEMIP2, CENATAC, CEP152, CEP70, CETN3, CFAP100, CFAP126, CFAP90, CFAP96, CFHR4, CGB1, CHL1, CHRNA9, CHST11, CIBAR2, CINP, CITED2, CLCN4, CLDN1, CLDN19, CLDN20, CLDN7, CLEC14A, CLEC4A, CLK1, CLMP, CLN6, CLTRN, CLVS2, CLYBL, CNN2, CNTD1, CNTN1, CNTN3, CNTNAP1, CNTNAP3, COL12A1, COL4A1, COL4A2, COL4A4, COL4A5, COL5A1, COLEC10, COLEC12, COLQ, COX6A2, COX7B2, CP, CPA4, CPA6, CPED1, CPPED1, CPS1, CRIM1, CROCC, CRYBA1, CSN1S1, CSNK1G2, CSNK2A1, CSRP1, CSTL1, CTBS, CTH, CTNS, CTPS1, CTRB1, CTTNBP2NL, CTXN3, CUX2, CXCL1, CXCR4, CYP19A1, CYP2B6, CYP3A4, CYP3A5, CYS1, CYTL1, DAB2, DAPK3, DBN1, DCAF12L1, DCAF8L2, DCBLD1, DCLK1, DCLK2, DCTPP1, DDIT4, DDIT4L, DDX3X, DDX49, DEFB134, DENND3, DET1, DGKD, DHRS3, DHRS4, DHX34, DKK1, DKK4, DLC1, DNAAF4, DNAJB4, DNAJB8, DNAJC12, DNLZ, DOC2B, DOCK11, DPH2, DPP10, DPY19L1, DPYSL3, DPYSL5, DTNB, DTWD1, DUSP1, DUSP7, DUT, DYNC2I1, DYNC2LI1, EBNA1BP2, ECT2L, EDN1, EEIG2, EFEMP1, EGF, EGLN1, EGLN3, EGR1, EHBP1L1, EHD2, EIF6, ELOF1, EMCN, EMP1, ENG, ENO2, EOLA2, EPHA2, EPHB2, ERAP2, EREG, ERG, ERO1A, ERO1B, ERRFI1, ERV3-1, ETV1, EXT1, F2R, FAAH2, FAM107B, FAM110D, FAM111B, FAM124A, FAM131C, FAM13A, FAM171A1, FAM209B, FAM216A, FAM227B, FAM229B, FAM43A, FAM47A, FAM47C, FAM89B, FAR2, FATE1, FBLIM1, FBLN7, FBN2, FBXL17, FBXL22, FCGR2A, FDCSP, FDX2, FEZF1, FGF13, FGF14, FGF19, FGF22, FHL2, FIGLA, FILIP1L, FKBP1B, FLI1, FLRT2, FMNL2, FOSL1, FRMD4A, FRMD8, FSD1, FSHR, FST, FSTL1, FSTL4, FSTL5, FTSJ1, FTSJ3, FYB1, FZD4, GADD45B, GAGE1, GAGE12C, GAGE13, GAGE2C, GALNT10, GALNT12, GATA4, GATA6, GATC, GBE1, GBP1, GBP4, GDF6, GIMAP4, GIMAP7, GIMAP8, GINS4, GIPC2, GIPR, GJA1, GLIPR1, GLIS3, GLYATL2, GLYR1, GMCL1, GMPR, GNA11, GNL3L, GOLGA6L7, GOLGA8B, GPCPD1, GPR160, GPR176, GPR22, GPR68, GPRIN3, GPX7, GRAMD1C, GRAP, GRIP1, GRK3, GRM6, GRPR, GRWD1, GSAP, GSC2, GSTA3, GXYLT2, H1-4, H1-5, H2AC15, H2BC14, H2BC3, H2BC9, H3C10, H3C11, H3C3, H3C8, H4C13, HAO2, HCN1, HDX, HES1, HES6, HHIP, HILPDA, HK2, HMGCS1, HMOX1, HNRNPA0, HNRNPU, HOGA1, HOXD4, HP, HS3ST5, HSPA1B, HTR1B, HTR1D, HTR6, HVCN1, IARS2, ICAM2, ID1, ID3, IFIT1, IFITM1, IFNA13, IFNA4, IFT70A, IGF2BP1, IGF2R, IGFBP3, IGFBP7, IGFL2, IGK, IGLL5, IL12A, IL12B, IL12RB2, IL18R1, IL1A, IL22RA2, IL33, IL33R, IL34, IL4R, IL9R, INCA1, INSIG1, INSIG2, INSYN2B, IRF8, IRS2, ITGA10, ITGA5, ITGB3, ITGB8, ITM2B, ITPRID2, JADE2, JOSD2, JUN, KBTBD13, KCNA4, KCNE3, KCNE4, KCNJ10, KCNJ12, KCNK3, KCNN1, KCNQ2, KCNQ3, KCTD1, KDR, KHDRBS2, KIAA0040, KIAA0825, KIAA1549L, KIAA1958, KIF1B, KIRREL1, KIT, KLF16, KLF6, KLHL18, KLHL31, KLRC3, KLRF1, KLRG1, KRCC1, KRT12, KRT18, KRT7, KRT80, KRT9, KRTAP10-1, KRTAP10-3, KRTAP10-7, KRTAP13-4, KRTAP19-2, KRTAP4-11, KRTAP4-9, KRTAP5-5, KRTAP6-3, KRTAP9-3, L1TD1, L3MBTL2, LAIR2, LAMA4, LANCL2, LAPTM5, LBH, LCE2C, LCE2D, LCLAT1, LCMT2, LCN1, LGALS9B, LGSN, LHB, LILRA4, LILRA5, LILRB3, LIPG, LMAN2L, LOC391322, LOXL2, LPA, LPCAT2, LRCH2, LRP1, LRRC3B, LRRC49, LRRC55, LRRC7, LRRCC1, LSG1, LTBP2, LUZP1, LY9, LYPD1, LYPLAL1, LYST, LZTR1, MAGEC2, MAGED2, MAP1LC3B2, MAP2K5, MAP3K14, MAPK11, MARCHF4, MARCKS, MARVELD2, MARVELD3, MAST1, MBNL3, MCM10, MCM5, MCTS2, MECOM, MED27, MEDAG, MEOX2, MEST, METTL15, METTL18, METTL24, MFN2, MFNG, MGAM2, MGARP, MGAT4A, MGAT4D, MGP, MIMS2, MLIP, MMP1, MMP14, MMP2, MMRN1, MOCS3, MOGAT1, MPDU1, MPP7, MRGPRG, MRGPRX4, MRM1, MRPL1, MRPL27, MRPL38, MRPL46, MRPL49, MRPS12, MRPS17, MS4A4A, MS4A4E, MT1E, MTMR10, MUC1, MUL1, MVP, MXI1, MYBBP1A, MYCT1, MYH14, MYH9, MYL9, MYO19, MYO1D, MYO5C, MYPN, NAGK, NAIP, NBPF4, NCAPH, NCLN, NCOA5, NCR2, NDN, NDRG1, NEBL, NECTIN3, NEFL, NEGR1, NHS, NHSL1, NHSL2, NIFK, NIP7, NIPSNAP3B, NLRP3, NLRP7, NMNAT3, NOCT, NOL6, NOL9, NOP2, NOS3, NOTCH3, NOXRED1, NPIPB15, NPIPB6, NPTX1, NR2F2, NRCAM, NRG1, NRP2, NSA2, NT5DC2, NTN4, NUBP1, NXF3, NXPE2, OCLN, OIP5, OLFML2A, OMG, OR10A2, OR10G4, OR10H3, OR10H5, OR10R2, OR10Z1, OR13C2, OR13D1, OR14K1, OR1A2, OR1B1, OR1F1, OR1S2, OR2A1, OR2A12, OR2AP1, OR2AT4, OR2F2, OR2J1, OR2L2, OR2L5, OR2M2, OR2T2, OR2T4, OR2T5, OR2V1, OR4D11, OR4D9, OR4F5, OR4K1, OR4K15, OR4S2, OR52E4, OR52L1, OR52N1, OR56B1, OR5A2, OR5B21, OR5I1, OR6A2, OR6C2, OR8B2, OR8B4, OR8B8, OR8I2, OSMR, OTOL1, OTOR, OTUD7A, OXT, P4HA1, PACRG, PAG1, PAGE1, PAGE2, PAGE3, PAGE5, PAK3, PALMD, PAMR1, PAN2, PAQR5, PARVA, PATJ, PBOV1, PBX1, PCDH1, PCDH10, PCDHB12, PCDHB13, PCDHB5, PCMTD2, PDE10A, PDE3A, PDE3B, PDE4D, PDGFB, PDK1, PDK3, PDK4, PDP1, PDPN, PDZD2, PEA15, PER1, PEX5L, PFDN1, PFKFB4, PGA5, PGAM4, PGBD1, PGGHG, PGK1, PGPEP1L, PHF21A, PICK1, PIK3AP1, PIP5K1A, PISD, PITPNC1, PJA2, PLA2G1B, PLA2G4A, PLA2G4C, PLAAT1, PLAAT4, PLAU, PLCB4, PLCG1, PLD1, PLEKHA5, PLK2, PLK3, PLPP4, PLPPR5, PLSCR4, PLXDC1, PLXNA2, PLXNA4, PMEPA1, PNLIPRP1, PNPLA8, PNRC2, POGK, POLR1G, POLR2C, POLR2L, POLR3H, POM121C, POP1, POSTN, POTEG, POTEI, POU2AF1, POU2AF2, POU5F1B, PPARA, PPDPFL, PPIAL4E, PPIF, PPIH, PPP1R3C, PPP2R5C, PPP4R1, PPRC1, PRAC1, PRAG1, PRAMEF1, PRAMEF10, PRAMEF12, PRAMEF19, PRAMEF2, PRAMEF8, PRDM1, PREX1, PREX2, PRKAA2, PRKCB, PRKD3, PRKRIP1, PRMT7, PROS1, PRR16, PRR23B, PRR23C, PRR9, PRRT1, PRSS21, PRSS37, PSD3, PSD4, PSG8, PSORS1C1, PSTPIP1, PTBP1, PTEN, PTGIS, PTGR2, PTPRE, PTX3, PXDC1, PXYLP1, PYCR2, PYGL, QPCT, QPCTL, QTRT2, R3HCC1, RAB1B, RAB27B, RAI14, RASA4, RASA4B, RASSF8, RBM23, RBM24, RBMS2, RBMY1F, RCC2, RFT1, RGS19, RGS4, RGS5, RHOBTB1, RHOBTB2, RHOJ, RIGI, RIN3, RLN2, RNASE1, RND3, RNF121, RNF128, RNF144B, RNF157, RNF208, RNF215, RNF25, RNH1, ROBO4, ROPN1, RPL12, RPL32, RPS15A, RPS6KA5, RRAS, RRP1, RSPH6A, RTN2, RUMY4, RUSC2, S100A14, S100A7A, S1PR1, SALL1, SAMD15, SAMSN1, SCG2, SCGB2A2, SCGB3A2, SCN3A, SCN4A, SCN8A, SCN9A, SCRG1, SCRN1, SCUBE2, SDHAF3, SEC14L3, SECISBP2L, SELE, SEMA3A, SEMA3D, SEMG2, SEPTIN10, SERHL2, SERPINB1, SERPINB11, SERPINB2, SERPINB5, SERPINB8, SERPINE1, SERPINH1, SERPINI1, SERTAD1, SERTAD4, SESN3, SF3B4, SFN, SH2D2A, SHANK2, SHC4, SIAH3, SIGLEC6, SIGLEC7, SIGLEC9, SIK2, SIPA1L2, SIRPG, SKAP1, SKAP2, SKIL, SLC12A2, SLC16A1, SLC16A4, SLC25A19, SLC26A2, SLC29A1, SLC2A12, SLC2A13, SLC2A3, SLC35B3, SLC35F2, SLC38A4, SLC39A8, SLC3A2, SLC44A2, SLC4A7, SLC7A2, SLC7A6, SLC7A7, SLCO1C1, SLCO2B1, SLCO4A1, SLCO5A1, SLF1, SLFN12, SLFN5, SLFNL1, SLIT2, SLITRK5, SLITRK6, SMAD2, SMAD6, SMCO1, SMCO3, SMIM10L2A, SMIM10L2B, SMIM2, SMIM5, SMOX, SMURF2, SMYD1, SNAP23, SNRK, SNRNP40, SNRPN, SNTB2, SNX33, SOD2, SOX6, SPAG4, SPAM1, SPANXN5, SPARC, SPATS1, SPDL1, SPDYA, SPDYE6, SPINK1, SPINK13, SPRING1, SPRR1B, SPRR2F, SPRY3, SPTLC3, SPTSSA, SQSTM1, SRRD, SS18L2, ST3GAL1, ST6GALNAC1, ST6GALNAC3, STAB1, STARD4, STAT4, STC1, STPG4, STX11, STXBP5, STYK1, SUCNR1, SUCO, SULF1, SULT1B1, SULT1E1, SVEP1, SWAP70, SYCP3, SYNJ2, SYNPO, SYNPO2, SYT11, SYT3, TACSTD2, TAF3, TARBP1, TARS3, TAS2R1, TAS2R3, TAS2R30, TAS2R31, TAS2R50, TBC1D19, TBC1D30, TBC1D3E, TBC1D8, TC2N, TCEAL6, TCP11L2, TDG, TEDDM1, TENT5A, TENT5C, TEX13A, TEX28, TGDS, TGFB1I1, TGFBR2, TGM2, THBS1, THPO, THSD1, THSD7A, TIMM23, TINAGL1, TKTL2, TLR4, TLR9, TM6SF1, TMEM100, TMEM109, TMEM11, TMEM129, TMEM138, TMEM150B, TMEM222, TMEM35B, TMEM37, TMEM43, TMEM45A, TMPRSS15, TMSB4X, TMTC2, TMX4, TNC, TNFAIP3, TNFAIP8, TNFRSF12A, TNFRSF17, TNFRSF19, TNFSF15, TNFSF18, TNFSF4, TNFSF8, TNNI3, TNNT1, TNS3, TOE1, TOMM40, TOR1A, TOX, TP53INP1, TP53TG5, TPM1, TRABD2A, TRAIP, TRAM1L1, TRAM2, TRANK1, TRAPPC2L, TREML4, TRIM22, TRIM35, TRIM48, TRIM5, TRIM50, TRIP6, TRMO, TRMT10C, TRMT61A, TRPC6, TSC22D4, TSPAN15, TSPAN8, TSPAN9, TSR2, TSSK3, TTC22, TTLL13, TTLL8, TUBA3C, TUBB2A, TUBB4A, TUBB4B, TUBB6, TUFT1, TUSC3, TVP23A, TXLNA, TXNDC8, TXNIP, U2AF2, UCN2, UGT2B15, UGT2B4, ULBP1, UNC13D, URM1, UROD, USP17L2, USP44, UTY, VAMP5, VCAM1, VCL, VCP, VEPH1, VGLL3, VLDLR, VMAC, VNN1, VNN2, VPS13C, VWA5A, VWC2L, VWF, WDR1, WDR49, WDR74, WFDC12, WIPF1, WNK3, WNT11, WWC1, XRCC2, YAE1, YIF1B, YIPF5, YPEL2, YY1AP1, ZBTB25, ZC3H12B, ZC3H6, ZDHHC13, ZDHHC21, ZEB2, ZFAND2A, ZFP1, ZFP37, ZFP92, ZMAT3, ZMYM2, ZNF100, ZNF117, ZNF155, ZNF175, ZNF248, ZNF263, ZNF273, ZNF280D, ZNF366, ZNF396, ZNF404, ZNF408, ZNF410, ZNF43, ZNF430, ZNF431, ZNF461, ZNF474, ZNF479, ZNF48, ZNF480, ZNF483, ZNF516, ZNF521, ZNF525, ZNF554, ZNF573, ZNF600, ZNF613, ZNF626, ZNF689, ZNF691, ZNF705A, ZNF714, ZNF729, ZNF749, ZNF763, ZNF799, ZNF883, ZNF91, ZNF99, ZNHIT2, ZSCAN16, ZYX

Column: 13046_2019_1050_MOESM2_ESM.xlsx-upregulation_genes-Unnamed_6
Caption: To validate the change of gene expression profiling on **2**  The raw data from microarray. (XLSX 389 kb)
Genes (531): AADACL2, AADACL4, ABCA7, ABCA8, ABCC9, ABCG1, ACP3, ACSM3, ACSS2, ACSS3, ADAM19, ADAM2, ADAM23, ADD3, ADGRG2, AGTPBP1, AHCYL2, AK4, AKAP12, AKR1C2, ALDH1L2, ALDOC, AMDHD1, AMELX, AMY2A, ANG, ANGPTL4, ANKH, ANKRA2, ANKRD24, ANKRD30B, ANKRD36, ANKRD36B, ANKRD37, ANKUB1, ANKZF1, ANTXRL, AOPEP, APOL5, AQP1, AQP3, ARHGAP12, ARHGAP44, ARHGDIG, ARHGEF26, ARHGEF6, ARID4A, ARL4D, ARRDC3, ASB5, ASIC2, ASPH, ASXL3, ATAD3C, ATG9A, ATP13A4, ATP1A2, ATP2B1, ATP6V1B1, B3GALT1, BCHE, BCKDHB, BCL6, BCO1, BET1, BHLHE41, BNIP3, BNIP3L, BRK1, BTBD16, BTBD17, BTN3A2, C12orf71, C1QTNF9B, C20orf173, C6orf52, C9orf72, CACNA2D3, CACNB2, CADM2, CAMKV, CCDC102B, CCDC171, CCDC24, CCDC34, CCDC68, CCDC73, CCDC87, CCNA1, CCNG2, CCSAP, CCSER1, CCZ1B, CD24, CD36, CD55, CDH18, CEMIP2, CEP152, CEP70, CETN3, CFAP100, CFAP126, CFAP90, CFAP96, CFHR4, CGB1, CHL1, CITED2, CLDN20, CLDN7, CLEC4A, CLK1, CLYBL, CNTD1, CNTN1, CNTN3, CNTNAP1, COL4A5, COLEC10, CP, CPA6, CPED1, CPS1, CRYBA1, CSNK2A1, CSTL1, CTBS, CTH, CTRB1, CUX2, CXCR4, CYP19A1, CYP2B6, CYP3A4, CYP3A5, CYS1, DCAF8L2, DCLK1, DCLK2, DDIT4, DDIT4L, DENND3, DET1, DGKD, DKK4, DNAAF4, DNAJB8, DNAJC12, DOC2B, DOCK11, DPP10, DPY19L1, DTNB, DTWD1, DYNC2I1, DYNC2LI1, ECT2L, EEIG2, EGF, EGLN1, EGLN3, EHBP1L1, ENO2, EREG, ERO1A, ERO1B, ERRFI1, ETV1, FAAH2, FAM107B, FAM131C, FAM13A, FAM216A, FAM227B, FAM47A, FBXL17, FDCSP, FEZF1, FGF13, FGF14, FMNL2, FSHR, FST, FSTL4, FYB1, GALNT12, GBE1, GIPR, GLIS3, GMCL1, GOLGA6L7, GOLGA8B, GPCPD1, GPR160, GPR22, GPRIN3, GPX7, GRIP1, GRK3, GSAP, GSC2, GSTA3, GXYLT2, H3C10, H3C3, HCN1, HES6, HILPDA, HK2, HMGCS1, HNRNPU, HOXD4, HVCN1, IARS2, IFIT1, IFITM1, IFNA13, IFNA4, IFT70A, IGF2R, IGFBP3, IGFL2, IL12A, IL18R1, IL1A, IL33, INCA1, INSIG1, INSIG2, IRS2, ITGA10, ITGB8, ITM2B, ITPRID2, KCNA4, KCNE4, KCNN1, KCNQ2, KHDRBS2, KIAA0040, KIAA0825, KIAA1958, KIF1B, KLHL31, KLRC3, KRT9, KRTAP10-7, KRTAP19-2, KRTAP4-9, KRTAP5-5, KRTAP9-3, L1TD1, LCE2D, LCN1, LGSN, LHB, LILRA4, LOC391322, LPA, LRP1, LRRC3B, LRRC7, LRRCC1, LY9, LYPLAL1, LYST, MAGEC2, MAP2K5, MAPK11, MAST1, MED27, METTL15, METTL24, MIMS2, MLIP, MOGAT1, MPP7, MRGPRG, MS4A4E, MUC1, MXI1, MYH14, MYO5C, NAIP, NBPF4, NDRG1, NEBL, NEFL, NHS, NHSL1, NIPSNAP3B, NLRP3, NMNAT3, NOTCH3, NOXRED1, NPIPB6, NRCAM, NSA2, OLFML2A, OMG, OR10H3, OR10H5, OR10Z1, OR13D1, OR14K1, OR2A12, OR2J1, OR2M2, OR2T2, OR2T5, OR4D11, OR4F5, OR4K1, OR4S2, OR5B21, OR5I1, OR8B2, OR8B4, OR8I2, OSMR, OTOL1, OTOR, P4HA1, PAG1, PAGE3, PAGE5, PAK3, PAN2, PAQR5, PATJ, PBOV1, PBX1, PCDHB12, PCDHB13, PDE10A, PDE3A, PDE3B, PDE4D, PDK1, PDK3, PDK4, PDZD2, PER1, PFKFB4, PGAM4, PGBD1, PGGHG, PGK1, PGPEP1L, PHF21A, PITPNC1, PJA2, PLA2G4A, PLAAT1, PLD1, PLEKHA5, PLXDC1, PNLIPRP1, PNPLA8, POM121C, POTEG, POU2AF1, POU5F1B, PPARA, PPIAL4E, PPP1R3C, PPP2R5C, PRAC1, PRAMEF1, PRAMEF19, PRAMEF8, PRKAA2, PRKCB, PRKD3, PROS1, PRR23B, PRR23C, PRRT1, PRSS37, PSD3, PTEN, PTGIS, PTGR2, PXYLP1, PYGL, QPCT, QPCTL, RAB27B, RASA4, RASA4B, RASSF8, RBMY1F, RHOBTB1, RNF157, RNF208, RNF215, RPS6KA5, RUMY4, SALL1, SAMD15, SCG2, SCGB3A2, SCN3A, SCN9A, SCRG1, SDHAF3, SECISBP2L, SEMA3A, SEMA3D, SEPTIN10, SERPINB1, SERPINB11, SERPINB2, SERPINI1, SESN3, SH2D2A, SHANK2, SHC4, SIGLEC6, SIK2, SIRPG, SKAP2, SLC12A2, SLC16A4, SLC2A12, SLC2A13, SLC2A3, SLC39A8, SLC4A7, SLC7A2, SLCO1C1, SLCO4A1, SLCO5A1, SLF1, SLFN5, SLITRK5, SLITRK6, SMAD2, SMIM10L2A, SMIM5, SMOX, SNRPN, SNX33, SOD2, SOX6, SPAG4, SPDYA, SPDYE6, SPINK13, SPRR1B, SPRY3, SPTSSA, STARD4, STC1, STXBP5, SUCNR1, SUCO, SVEP1, SYCP3, TARBP1, TARS3, TAS2R30, TAS2R31, TAS2R50, TBC1D19, TBC1D3E, TBC1D8, TC2N, TCP11L2, TEDDM1, TENT5A, TENT5C, TEX13A, TEX28, TGDS, THPO, THSD7A, TMEM100, TMEM129, TMEM45A, TMTC2, TMX4, TNC, TNFAIP3, TNFAIP8, TNFRSF17, TNFRSF19, TNNI3, TNNT1, TP53TG5, TRABD2A, TRANK1, TRIM48, TSPAN8, TSSK3, TTLL13, TTLL8, TUBA3C, TUBB4A, TUSC3, TXNIP, ULBP1, UTY, VLDLR, VNN2, VPS13C, VWA5A, VWC2L, YY1AP1, ZBTB25, ZC3H6, ZEB2, ZFP1, ZMYM2, ZNF155, ZNF248, ZNF280D, ZNF366, ZNF404, ZNF43, ZNF430, ZNF474, ZNF479, ZNF483, ZNF516, ZNF554, ZNF613, ZNF763, ZNF883, ZSCAN16

Column: 13046_2019_1050_MOESM2_ESM.xlsx-downregulation_genes-Unnamed_6
Caption: To validate the change of gene expression profiling on **2**  The raw data from microarray. (XLSX 389 kb)
Genes (769): AADACL3, AAR2, ABCB4, ABCC12, ABCF2, ABI3BP, ACOT4, ACOX3, ACSM3, ACTB, ACTG1, ACTN4, ACVRL1, ADAM30, ADAMTS18, ADAMTS6, ADAMTS7, ADAMTSL1, ADAMTSL3, ADAMTSL4, ADGRF1, ADGRG1, ADGRL4, ADIRF, ADRB1, AFAP1L2, AJUBA, AKR1C8, ALDH2, ALDH3B2, ALG1, ALG5, ALPP, ALS2CL, ALX1, ALYREF, AMPH, ANKRD1, ANKRD2, ANKRD50, ANPEP, ANXA3, ANXA8L1, AP1M1, AQP12A, ARHGAP24, ARHGAP31, ARMCX2, ARSJ, ART4, ASAH2, ATF3, AUP1, AXL, B3GLCT, BAK1, BEX4, BGN, BIRC5, BMP4, BMP6, BMPR2, BMX, BPGM, BST2, BTN1A1, C11orf42, C11orf91, C14orf119, C1orf210, C5orf46, CACNG4, CALHM6, CAP2, CARD11, CARD6, CAST, CAT, CAV1, CAVIN1, CCDC17, CCDC177, CCDC190, CCDC30, CCDC85B, CCDC86, CCDC97, CCKAR, CCL14, CCL2, CCN1, CCN2, CCR4, CD59, CD9, CDC20, CDC42SE1, CDH2, CDH5, CDHR4, CDK14, CDK15, CDYL2, CEACAM3, CEACAM8, CELF2, CENATAC, CHRNA9, CHST11, CIBAR2, CINP, CLCN4, CLDN1, CLDN19, CLEC14A, CLMP, CLN6, CLTRN, CLVS2, CNN2, CNTNAP3, COL12A1, COL4A1, COL4A2, COL4A4, COL5A1, COLEC12, COLQ, COX6A2, COX7B2, CPA4, CPPED1, CRIM1, CROCC, CSN1S1, CSNK1G2, CSRP1, CTNS, CTPS1, CTTNBP2NL, CTXN3, CXCL1, CYTL1, DAB2, DAPK3, DBN1, DCAF12L1, DCBLD1, DCTPP1, DDX3X, DDX49, DEFB134, DHRS3, DHRS4, DHX34, DKK1, DLC1, DNAJB4, DNLZ, DPH2, DPYSL3, DPYSL5, DUSP1, DUSP7, DUT, EBNA1BP2, EDN1, EFEMP1, EGR1, EHD2, EIF6, ELOF1, EMCN, EMP1, ENG, EOLA2, EPHA2, EPHB2, ERAP2, ERG, ERV3-1, EXT1, F2R, FAM110D, FAM111B, FAM124A, FAM171A1, FAM209B, FAM229B, FAM43A, FAM47C, FAM89B, FAR2, FATE1, FBLIM1, FBLN7, FBN2, FBXL22, FCGR2A, FDX2, FGF19, FGF22, FHL2, FIGLA, FILIP1L, FKBP1B, FLI1, FLRT2, FOSL1, FRMD4A, FRMD8, FSD1, FSTL1, FSTL5, FTSJ1, FTSJ3, FZD4, GADD45B, GAGE1, GAGE12C, GAGE13, GAGE2C, GALNT10, GATA4, GATA6, GATC, GBP1, GBP4, GDF6, GIMAP4, GIMAP7, GIMAP8, GINS4, GIPC2, GJA1, GLIPR1, GLYATL2, GLYR1, GMPR, GNA11, GNL3L, GPR176, GPR68, GRAMD1C, GRAP, GRM6, GRPR, GRWD1, H1-4, H1-5, H2AC15, H2BC14, H2BC3, H2BC9, H3C11, H3C8, H4C13, HAO2, HDX, HES1, HHIP, HMOX1, HNRNPA0, HOGA1, HP, HS3ST5, HSPA1B, HTR1B, HTR1D, HTR6, ICAM2, ID1, ID3, IGF2BP1, IGFBP7, IGK, IGLL5, IL12B, IL12RB2, IL22RA2, IL33R, IL34, IL4R, IL9R, INSYN2B, IRF8, ITGA5, ITGB3, JADE2, JOSD2, JUN, KBTBD13, KCNE3, KCNJ10, KCNJ12, KCNK3, KCNQ3, KCTD1, KDR, KIAA1549L, KIRREL1, KIT, KLF16, KLF6, KLHL18, KLRF1, KLRG1, KRCC1, KRT12, KRT18, KRT7, KRT80, KRTAP10-1, KRTAP10-3, KRTAP13-4, KRTAP4-11, KRTAP6-3, L3MBTL2, LAIR2, LAMA4, LANCL2, LAPTM5, LBH, LCE2C, LCLAT1, LCMT2, LGALS9B, LILRA5, LILRB3, LIPG, LMAN2L, LOXL2, LPCAT2, LRCH2, LRRC49, LRRC55, LSG1, LTBP2, LUZP1, LYPD1, LZTR1, MAGED2, MAP1LC3B2, MAP3K14, MARCHF4, MARCKS, MARVELD2, MARVELD3, MBNL3, MCM10, MCM5, MCTS2, MECOM, MEDAG, MEOX2, MEST, METTL18, MFN2, MFNG, MGAM2, MGARP, MGAT4A, MGAT4D, MGP, MMP1, MMP14, MMP2, MMRN1, MOCS3, MPDU1, MRGPRX4, MRM1, MRPL1, MRPL27, MRPL38, MRPL46, MRPL49, MRPS12, MRPS17, MS4A4A, MT1E, MTMR10, MUL1, MVP, MYBBP1A, MYCT1, MYH9, MYL9, MYO19, MYO1D, MYPN, NAGK, NCAPH, NCLN, NCOA5, NCR2, NDN, NECTIN3, NEGR1, NHSL2, NIFK, NIP7, NLRP7, NOCT, NOL6, NOL9, NOP2, NOS3, NPIPB15, NPTX1, NR2F2, NRG1, NRP2, NT5DC2, NTN4, NUBP1, NXF3, NXPE2, OCLN, OIP5, OMG, OR10A2, OR10G4, OR10R2, OR13C2, OR1A2, OR1B1, OR1F1, OR1S2, OR2A1, OR2AP1, OR2AT4, OR2F2, OR2L2, OR2L5, OR2T4, OR2V1, OR4D9, OR4K15, OR52E4, OR52L1, OR52N1, OR56B1, OR5A2, OR6A2, OR6C2, OR8B8, OTUD7A, OXT, PACRG, PAGE1, PAGE2, PALMD, PAMR1, PARVA, PCDH1, PCDH10, PCDHB5, PCMTD2, PDGFB, PDP1, PDPN, PEA15, PEX5L, PFDN1, PGA5, PICK1, PIK3AP1, PIP5K1A, PISD, PLA2G1B, PLA2G4C, PLAAT4, PLAU, PLCB4, PLCG1, PLK2, PLK3, PLPP4, PLPPR5, PLSCR4, PLXNA2, PLXNA4, PMEPA1, PNRC2, POGK, POLR1G, POLR2C, POLR2L, POLR3H, POP1, POSTN, POTEI, POU2AF2, PPDPFL, PPIF, PPIH, PPP4R1, PPRC1, PRAG1, PRAMEF10, PRAMEF12, PRAMEF2, PRDM1, PREX1, PREX2, PRKRIP1, PRMT7, PRR16, PRR9, PRSS21, PSD4, PSG8, PSORS1C1, PSTPIP1, PTBP1, PTPRE, PTX3, PXDC1, PYCR2, QTRT2, R3HCC1, RAB1B, RAI14, RBM23, RBM24, RBMS2, RCC2, RFT1, RGS19, RGS4, RGS5, RHOBTB2, RHOJ, RIGI, RIN3, RLN2, RNASE1, RND3, RNF121, RNF128, RNF144B, RNF25, RNH1, ROBO4, ROPN1, RPL12, RPL32, RPS15A, RRAS, RRP1, RSPH6A, RTN2, RUSC2, S100A14, S100A7A, S1PR1, SAMSN1, SCGB2A2, SCN4A, SCN8A, SCRN1, SCUBE2, SEC14L3, SELE, SEMG2, SERHL2, SERPINB5, SERPINB8, SERPINE1, SERPINH1, SERTAD1, SERTAD4, SF3B4, SFN, SIAH3, SIGLEC7, SIGLEC9, SIPA1L2, SKAP1, SKIL, SLC16A1, SLC25A19, SLC26A2, SLC29A1, SLC35B3, SLC35F2, SLC38A4, SLC3A2, SLC44A2, SLC7A6, SLC7A7, SLCO2B1, SLFN12, SLFNL1, SLIT2, SMAD6, SMCO1, SMCO3, SMIM10L2B, SMIM2, SMURF2, SMYD1, SNAP23, SNRK, SNRNP40, SNRPN, SNTB2, SPAM1, SPANXN5, SPARC, SPATS1, SPDL1, SPINK1, SPRING1, SPRR2F, SPTLC3, SQSTM1, SRRD, SS18L2, ST3GAL1, ST6GALNAC1, ST6GALNAC3, STAB1, STAT4, STPG4, STX11, STYK1, SULF1, SULT1B1, SULT1E1, SWAP70, SYNJ2, SYNPO, SYNPO2, SYT11, SYT3, TACSTD2, TAF3, TAS2R1, TAS2R3, TBC1D30, TCEAL6, TDG, TGFB1I1, TGFBR2, TGM2, THBS1, THSD1, TIMM23, TINAGL1, TKTL2, TLR4, TLR9, TM6SF1, TMEM109, TMEM11, TMEM138, TMEM150B, TMEM222, TMEM35B, TMEM37, TMEM43, TMPRSS15, TMSB4X, TNFRSF12A, TNFSF15, TNFSF18, TNFSF4, TNFSF8, TNS3, TOE1, TOMM40, TOR1A, TOX, TP53INP1, TPM1, TRAIP, TRAM1L1, TRAM2, TRAPPC2L, TREML4, TRIM22, TRIM35, TRIM5, TRIM50, TRIP6, TRMO, TRMT10C, TRMT61A, TRPC6, TSC22D4, TSPAN15, TSPAN9, TSR2, TTC22, TUBB2A, TUBB4B, TUBB6, TUFT1, TVP23A, TXLNA, TXNDC8, U2AF2, UCN2, UGT2B15, UGT2B4, UNC13D, URM1, UROD, USP17L2, USP44, VAMP5, VCAM1, VCL, VCP, VEPH1, VGLL3, VMAC, VNN1, VWF, WDR1, WDR49, WDR74, WFDC12, WIPF1, WNK3, WNT11, WWC1, XRCC2, YAE1, YIF1B, YIPF5, YPEL2, ZC3H12B, ZDHHC13, ZDHHC21, ZFAND2A, ZFP37, ZFP92, ZMAT3, ZNF100, ZNF117, ZNF175, ZNF263, ZNF273, ZNF396, ZNF408, ZNF410, ZNF431, ZNF461, ZNF48, ZNF480, ZNF521, ZNF525, ZNF573, ZNF600, ZNF626, ZNF689, ZNF691, ZNF705A, ZNF714, ZNF729, ZNF749, ZNF799, ZNF91, ZNF99, ZNHIT2, ZYX
